Paper: PMC6566997
Source: Rummagene, which extracts columns of genes from supplementary tables. Genes are given as human symbols even where the study used another organism, and not in the table's order.

Column: ijms-20-02546.nxml--Target_Gene
Caption: were calculated (∆∆Ct) and reported as fold induction (2−∆∆Ct). PCR primers are provided in **Table 1**  Primer listsE-cadherinN-cadherinVimentinTGF-betaHIF1ACOL1A1Beta-actinCTGFMMP9MMP2TIMP2TIMP1
Genes (7): COL1A1, HIF1A, TIMP2, CCN2, MMP9, TIMP1, MMP2
